Paper: PMC13734714
Gene lists read by software from the paper's tables and supplementary files (Rummagene). Names were converted to human gene symbols, whatever the organism studied; row order is not kept.

Column: v1.xml-Table_I-Major_receptor
Genes (5): CALCR FSHR OXTR PTH1R VDR
